Paper: PMC7394551
Gene lists read by software from the paper's tables and supplementary files (Rummagene). Names were converted to human gene symbols, whatever the organism studied; row order is not kept.

Column: Table_2.DOCX-0-Gene
Caption: Click here for additional data file
Genes (24): AKT1, AKT2, AKT3, CD28, CD80, CD86, CTLA4, FYN, GRB2, HLA-DRA, ICOS, ICOSLG, IL2, ITK, LYN, PDPK1, PIK3CA, PIK3R1, PPP2CA, PPP2CB, PPP2R1A, PPP2R1B, PPP2R5A, PPP2R5B

Column: Table_2.DOCX-0-Gene_1
Caption: Click here for additional data file
Genes (23): CD247, CD274, CD3D, CD3E, CD3G, CD4, CD8A, CSK, GZMA, HLA-DPA1, HLA-DPB1, HLA-DQA1, HLA-DRB1, LCK, PDCD1LG2, PPP2R5C, PPP2R5D, PPP2R5E, PRF1, PTPN11, PTPN6, SRC, YES1
